Paper: PMC2657775
Gene lists read by software from the paper's tables and supplementary files (Rummagene). Names were converted to human gene symbols, whatever the organism studied; row order is not kept.

Column: 1752-0509-3-11-S8.xls-Data_mining-Comparison_between_differentially_expressed_genes_in_Drosophila_model_and_in_established_mammalian_models_of_epilepsy_or_in_human_patients_of_epilepsy
Caption: proteomic studies on rodent models or human epilepsy (for gene/protein lists, see additional file **8**)  Additional file 8Overrepresentation of epileptogenesis genes in PTZ regulated gene set. Table listing down- and up-regulated genes in rodent models of epileptogenesis and human epilepsy, and the matching PTZ regulated genes  Click here for file
Genes (7): NPY1R, FHL2, HTR2A, CCKBR, GRIN2A, CA4, RAD51C

Column: 1752-0509-3-11-S8.xls-Data_mining-Unnamed_2
Genes (9): AQP1, C3, MBP, CD74, CD99, LITAF, SERPINA3, TNC, FCGRT

Column: 1752-0509-3-11-S8.xls-Data_mining-Unnamed_5
Genes (37): PLCB1, PDE2A, ACTN1, GABRA5, PTGS2, CALM3, PRKAR2B, GRIN1, HOMER1, GABBR2, PRKCB, ARF3, GRM5, SMPD3, RGS2, GABRG2, DUSP6, PAK3, MAPK1, RGS4, DLG3, GRIA2, DLG4, RGS7, DNM1, GRIA3, HTR2A, NSF, YWHAZ, MAP2K4, ATP6V1G2, GRIA1, AK5, DUSP4, GABRB3, PTK2B, GABRA2

Column: 1752-0509-3-11-S8.xls-Data_mining-Unnamed_7
Genes (32): AKR1C3, NFKBIA, HLA-E, TJP2, HLA-DRB3, PLPP2, PSEN1, ADCY7, GMPR, HLA-DRA, GAL3ST1, UGT8, RHOQ, ENPP2, ITGB4, CYP4F3, PRDX6, GALC, HLA-DRB1, ATP6V0E1, ARHGAP5, CAPN2, CD74, CXCR4, PTGDS, CCL2, COL1A1, LAMA4, HLA-DQA1, AK1, PDE8A, HLA-DPA1

Column: 1752-0509-3-11-S8.xls-Data_mining-Unnamed_10
Genes (14): GLUL, DPYSL2, DDAH1, ALDOA, TPI1, ABAT, PGK1, FTL, IDH3A, GOT2, MDH1, CRYAB, SIRT2, GAPDH

Column: 1752-0509-3-11-S8.xls-Data_mining-Unnamed_15
Genes (23): CBR1, PDHB, ENO2, AK1, TUBB2B, VIM, GSTM5, UBE2N, HSPD1, ARHGDIA, ACP1, PRPS1, NME1, GLO1, HBA2, ALDOA, ENO1, STMN1, ACTA1, SNAP25, TAGLN3, HBB, ACTB

Column: 1752-0509-3-11-S8.xls-Data_mining-Unnamed_17
Genes (17): INA, TUBA1A, COX6B1, TUBA4A, PKM, HOMER2, NRGN, HSPA1B, SPTAN1, NRP2, SYN2, HSP90AB1, PDIA6, MSI1, NEFM, DDT, VDAC2

Column: 1752-0509-3-11-S8.xls-Data_mining-Unnamed_19
Genes (12): GLUD1, GSTM5, GLO1, HBA2, ENO1, NME1, DLAT, SNAP25, HBB, ARHGDIA, PSMB7, HSPD1

Column: 1752-0509-3-11-S8.xls-Data_mining-Unnamed_21
Genes (18): ATP5ME, PDHA1, COX6B1, MSI1, DNM2, HSD17B10, VDAC2, DNM1, ATP5F1A, FIS1, INA, DDT, CYCS, HOMER2, S100A4, SYN2, KRT8, ALB

Column: 1752-0509-3-11-S8.xls-Data_mining-Unnamed_22
Genes (5): DNM1, ATP5F1A, CYCS, SYN2, PDHA1

Column: 1752-0509-3-11-S8.xls-Data_mining-Unnamed_25
Genes (15): PABPC1, SNRPN, ATP2B1, PTPN5, MMD, GM2A, ARC, HTR2B, PTK2, TTR, MAVS, TLX2, SPTLC2, SCN3B, ENC1

Column: 1752-0509-3-11-S8.xls-Data_mining-Unnamed_27
Genes (28): DPYSL3, GFAP, IL1B, MYBPC1, PDYN, TXNIP, AEBP1, AHCYL1, CCL3, KCTD9, GRAMD2B, FOS, CCL4, HTR1A, CYBRD1, EFEMP1, CD99, ID3, SEMA3C, S100B, AQP4, FAM107A, CHRNB3, ID2, GJA1, CRYM, CCL2, SPARC

Column: 1752-0509-3-11-S8.xls-Data_mining-Unnamed_30
Genes (97): PTPN5, RGS4, PTK2B, GRIN1, DNM1, DUSP6, ACP1, CBR1, GOT2, IDH3A, ARHGDIA, HBB, GLUL, DUSP4, PTGS2, ATP6V1G2, HSPD1, PDE2A, CRYAB, GLO1, TTR, MAP2K4, MDH1, TAGLN3, GLUD1, GABRB3, VIM, GABRA5, MMD, TPI1, GRIN2A, ENO1, TLX2, HOMER1, GM2A, AK1, ACTB, PRPS1, HBA2, RAD51C, PDHB, DDAH1, STMN1, SCN3B, PSMB7, DLG3, ACTN1, GSTM5, PTK2, NPY1R, CA4, PAK3, GRIA1, SIRT2, RGS7, NME1, PRKCB, DLG4, YWHAZ, ENC1, ACTA1, HTR2B, GRIA3, NSF, ENO2, ARC, CCKBR, GRIA2, PRKAR2B, GRM5, ARF3, PABPC1, FHL2, TUBB2B, AK5, MAVS, SNRPN, GABRA2, ATP2B1, ABAT, GABBR2, FTL, SMPD3, PGK1, SPTLC2, UBE2N, SNAP25, DPYSL2, HTR2A, ALDOA, GAPDH, DLAT, CALM3, GABRG2, PLCB1, RGS2, MAPK1

Column: 1752-0509-3-11-S8.xls-Data_mining-Unnamed_31
Genes (16): PSMB7, ACTN1, PABPC1, DNM1, TAGLN3, ARC, GAPDH, GOT2, FHL2, ACTA1, PTK2, NME1, YWHAZ, CRYAB, GLUD1, HTR2B

Column: 1752-0509-3-11-S8.xls-Data_mining-Unnamed_32
Genes (96): GJA1, PRDX6, ID3, DDT, AQP4, HSPA1B, C3, HLA-DRA, TUBA1A, HLA-DPA1, SPARC, IL1B, SERPINA3, HLA-E, CYCS, HOMER2, ALB, MBP, TJP2, KCTD9, TNC, S100A4, PDYN, PKM, CCL2, PDE8A, ATP5ME, AHCYL1, DNM1, CYP4F3, RHOQ, GMPR, KRT8, GALC, COL1A1, TUBA4A, DNM2, SYN2, S100B, NRGN, CHRNB3, CCL4, SEMA3C, LITAF, CYBRD1, APOA1, DPYSL3, MSI1, GRAMD2B, HLA-DRB3, FIS1, NFKBIA, FCGRT, ADCY7, CCL3, AK1, INA, FAM107A, MYBPC1, UGT8, ID2, COX6B1, PDHA1, EFEMP1, GAL3ST1, PSEN1, CRYM, AQP1, AEBP1, HSP90AB1, HSD17B10, CXCR4, ATP5F1A, SPTAN1, TXNIP, PTGDS, PDIA6, PLPP2, ITGB4, CAPN2, CD99, ENPP2, ARHGAP5, GFAP, LAMA4, HBA1, AKR1C3, NRP2, HTR1A, NEFM, VDAC2, HLA-DRB1, ATP6V0E1, HLA-DQA1, FOS, CD74

Column: 1752-0509-3-11-S8.xls-Data_mining-Unnamed_33
Genes (7): DNM1, FOS, HSPA1B, ATP5F1A, CYCS, PDHA1, SYN2

Column: 1752-0509-3-11-S7.xls-Homologs-Unnamed_3
Caption: PTZ and were part of self-interacting network (for homolog gene lists, see additional file **7**)  Additional file 7Homologs of PTZ regulated genes belonging to CG7583 extended network. Table listing human, rat and mouse homologs of PTZ regulated genes belonging to CG7583 extended network  Click here for file
Genes (558): CHD4, GULP1, CHEK2, B4GALT2, NDRG3, ACTR3, XRCC3, RAD54L, APC, PRKAR2A, ALDH2, DBT, PRKCA, KIN, MRPS18B, USP9X, RBP1, ADRM1, UGP2, SRSF1, PBX1, CAPSL, RAB2A, DNM1, CASK, ATP5F1B, SCN1A, SRP54, MANF, NAPG, SYT1, SLC25A37, MAX, GALNT7, FOS, COL4A5, CREBL2, EIF4A2, SSB, PUF60, ULK2, SH3BP1, MARF1, ATP6V1E1, CAMSAP2, RPL32, GLRA3, TPM3, SRY, TRIO, P4HA1, PCNA, PTS, TSPAN33, MAPK11, DYNLL2, RPS13, DTNB, POLR3K, ASIP, RAB37, USP47, NR1D1, RHO, PPP6C, SNX6, EIF4E, GIP, NR1H3, RECQL5, PRODH, WNT9A, NTS, HSPA2, SFSWAP, PRMT1, LCP1, MRPL45, CLOCK, DSCAM, GPD1, UBA52, MAGOH, UBE2V1, CELSR1, RPL23, SNAP29, ISCA2, WNT5A, SCARB1, RPL7A, ACTN1, TAF4, DNAJB6, CNOT1, SYAP1, MECR, RBM39, MYBL1, STUB1, RSF1, GUF1, CCK, MEPCE, PSMC2, NUP98, EPHB1, CHMP4B, CAMK2D, TPM2, CELF1, RPS10, RHOT1, ATP6V0D1, CDON, ATP5MC3, PHACTR3, PHKG2, HNRNPDL, GAPDH, PROX1, RIDA, EEF1A1, DDC, PRL, MEF2A, NEK2, SCP2, PPP1CB, RPL28, NOS1, HSPB1, FIP1L1, YRDC, FBLN2, PTP4A1, TAF9, DSC1, UBE2D2, OXSR1, SRSF3, GRB2, TEAD4, PAK2, SMPD1, TAF9B, UPRT, TOB1, NDE1, LMAN1, AGAP1, CSNK2A1, PDK3, ETFA, LEF1, YWHAZ, BAG2, NDUFA10, GSTA1, GLUD1, ELOC, HSPA1A, CAP1, TRAF6, HMGB2, DAP, DNAJC12, COX4I2, RRM1, PPIF, BMPR1A, ATP5PB, ADD1, GNAO1, DAZAP1, ARC, DGKI, CSK, TFAM, PRKAR1B, SUPT4H1, PRDX4, CACNA1D, YBX1, AKTIP, CPD, UBP1, RBP3, UBE2K, GNAQ, RBP7, GRP, ATP7A, RPLP2, HYI, PLCB4, TIMM10, EIF3I, NF1, CALM2, AMPD2, NR2F1, WNT4, PROM1, RAB5C, PGA5, PTPN11, NCBP1, MACF1, BLM, ADSS1, CTBP1, UBE2H, RAC1, EIF5A, SASH3, ACO2, CCDC12, ATP6V1H, CYC1, HHAT, HNF4A, AKAP1, DIS3, TUBGCP3, TUBGCP2, RAC3, NEU1, DRAP1, DNAH2, MLC1, INSR, HSPA1B, ACTR1A, ACTR6, MBNL1, TBC1D10B, BRAF, PCBP3, SRSF6, DCK, SFPQ, UBR7, ACTG1, CRYAB, BTAF1, ZFR2, DCHS1, TLN2, DOCK1, C1QBP, RPS24, SPON1, TAF3, GBE1, PRKG1, HTR2B, FLNA, POLR2I, DNAJA4, ATP6V1C1, DEK, ABI1, SESN3, GAD1, SMC3, GOT2, CP, WDR3, SNX27, MORN4, KIF5A, E2F1, ST13, CLASP1, DIP2C, PC, MRAS, RPN2, SPAG7, HR, ABHD2, SUCLG1, LIN7C, TTK, SREK1, SPEN, SEMA6A, ATP6V0C, KRAS, ITGB1, MYC, MCM7, KIF5B, ATP6V1B2, GAK, QKI, MAPK10, GAP43, SIN3A, EBF2, ARHGAP35, UNC119, PDE4D, LMX1A, CIB1, RBPJ, KCTD5, NIFK, CHIC2, JAK2, WNT1, CDC27, NUMB, SMAD6, NANP, SMG6, AKIRIN2, IMPDH2, TPT1, SNTG1, SCRIB, ADCY5, WNT3, PEX19, APEX1, CSNK1E, BAIAP3, YIF1B, AP2S1, RHOA, PTK2, DNAJC5, RRAS2, MEF2D, DNAJB4, ELL2, PRDX2, ZC3H14, ELL, POLD2, TAGLN3, PRKCE, PRMT7, RPL35A, MAP2K7, KAT5, MYL6, LDB2, ABHD18, PACS2, NME1-NME2, HES1, PABPC1, GLA, CNN3, ANKRD39, TH, EMC9, BLVRB, RAB26, FHL2, KCNA2, IGF2BP1, POFUT1, RPL22, DUSP10, ATP5MG, TUBG2, FMR1, MLF2, KPNA2, RPL27, KIF2B, STIP1, GABARAP, ITPKB, PARP1, GNB1, DGCR6L, RAB10, PUS7, GOLGB1, SF3B4, H2AZ2, CPSF6, TMEM33, SLC35B2, DHFR, ZSWIM8, FBXL14, CHRD, ZMYM4, ATP6V1G1, CYB5A, STAT5A, TAOK1, STX7, SFXN1, LHX2, IPMK, EPN1, RBP4, CTSB, SIRT1, DSCAML1, SLC50A1, UBE2G2, ZFP90, ATF6, FXR1, NR5A2, MYB, CSTF2T, TRAF3, MAB21L1, PRPF39, WIPF2, RGP1, RPA2, IRF2BPL, UCKL1, ZRANB1, MTHFS, FZD1, GFM2, FEZ2, EXOC6B, RAC2, PPP1CC, CYCS, DHX35, LAMB1, SPOP, OGDH, PA2G4, PITPNM2, ATG5, ATP5PD, SUMO3, NAGLU, RNF25, MELTF, UBE2D3, DAD1, NUP58, MEGF11, SRP68, HPCAL1, ATP2A1, PALS1, RPS12, SOD1, ACTA1, SMO, ARL4A, CDKN2B, PSMB3, VLDLR, ANAPC2, PPP2R5D, PSENEN, ZNF84, PAK1, PIGT, SYN2, GOT1, SARS2, HNRNPL, SYT11, GPI, GTF2A2, SERP2, ETNK1, CHD7, APC2, PIGS, RPS29, FLOT1, E2F5, KIF3B, EXT1, MNAT1, ACTA2, ATP1A3, PSMD1, MSI2, RABIF, SYT4, NOVA1, FAM20C, PPEF2, MED19, EIF3J, PARD3, ADGRE1, MAPK15, TMEM120A, MSN, CAP2, PGAM2, AP2A2, TNRC6C, PARD6G, PDHA1, PDE5A, ATP5F1A, XBP1, CLGN, ACVR2A, UBR4, BLOC1S4, EIF1, CPEB4, ACTR2, SEMA3A, ART1, VEGFA, PUM3, TMX3, ARF1, SLC29A1, UGT2B7, GCH1, NRCAM, TIMM9, PLCG1, GPC4, DYNLT1, SLC25A4, TFAP2A, ADAM9, SCAMP1, RHOB, HNRNPF, IPO7, ETF1, SLC4A3, AFDN, ADCY6, ATP6V0A4, PSMB7, MYL6B, HNRNPUL1, CHEK1, UQCRFS1, SNRPD2, ZMIZ1, POLR2A, NIPSNAP1, EEF1B2, RAF1, SPIN1, PPIL1, HSPA8, KAT6A, BIN3, TECR
